Paper: PMC12721125 (part 23 of 164)
Source: Rummagene, which extracts columns of genes from supplementary tables. Genes are given as human symbols even where the study used another organism, and not in the table's order.

Column: peerj-13-20467-s006.xlsx-c5_go_v2023_2_Hs_symbols-Unnamed_64
Genes (1977): OXSR1, GOLIM4, CCN4, REST, ATOH1, CNOT2, SAP18, WDR82, CCN3, MYH3, PDCD6, MRPS15, TMEM67, ZNF304, CPT1B, UBA5, SV2A, POU3F2, MMP9, DPPA5, JSRP1, HLA-C, FLNA, MVB12B, TNXB, TIMELESS, GATA6, ALPK3, TESPA1, POP4, CAMTA2, CD40, SLC12A2, CDT1, EIF4G1, TP53BP1, FAM170B, HAVCR2, SLC38A5, GLUL, SMPD3, CDK5R1, VAMP3, PRDM8, KMT2D, P2RX1, XKR7, CABP1, UST, ZEB2, GTF2H5, CD209, XXYLT1, TAL1, SMAD4, SLC11A1, SLC33A1, SOD2, G3BP1, CD81, EN1, VEGFB, ITCH, ENPP7, TYROBP, CYP4A11, MDM2, LNPEP, PDPK1, FCHSD1, BAK1, SASH3, CSNK2A2, LEP, IGBP1, GJA10, DIS3L2, CRY2, KIF2C, C5AR1, ME3, KNSTRN, FGR, XCL2, CD200R1, KCNE2, SNTA1, APCS, BMP7, EPRS1, MYO1C, SH3PXD2A, PREX2, SOS1, EPHA3, MPC1, NPVF, ANXA8, BAG6, KDM5B, AQP1, HMGB1, TNFRSF11B, NDUFB8, CAMK2D, DAB1, TREM1, FUT1, CTBP2, SRSF6, CHMP4A, CERT1, TOB1, NDUFA5, EDC3, GSTO1, IRX2, AP1G1, SIRT6, MGARP, RFX6, CERS2, KCNRG, SSH1, CCDC62, IER3IP1, FGFR1, POLR3D, CNOT10, HLA-DRB4, TNF, AP2B1, BRS3, CRLF3, PCBD1, CSGALNACT2, HAS2, ALKBH5, LRRC8A, HCN2, CCL11, HBQ1, NCR1, VANGL2, NKD2, SFRP4, ZDHHC5, CAT, CNN2, FOLR3, SYK, HOOK2, SAXO6, LIN28A, SERP2, AVP, SELE, KDM6A, KDM2B, PDGFC, CRHR2, BCAS3, CLN5, TRAM1L1, NCSTN, GPRC5B, AJAP1, USH1C, SH2B3, DEFA1B, RB1, HPS6, CCR7, PCDH17, PER1, BPTF, CACNG3, NEDD9, MLYCD, EPHA5, HOXD13, VPS54, FBXO7, FRMD5, PALM, CST1, DDB2, ACSF2, F2, CYBA, NUBP2, WASF2, BMPR1A, NAT1, IFT56, CAV2, KCNJ14, SNCA, HLA-E, ZDHHC2, FKRP, CEP131, CLDN14, OR13D1, SH2B2, IL1RAPL2, HTT, KHK, BLNK, CDC42EP1, ADH5, S100A7, VLDLR, ARG1, PALB2, TBX6, AKT3, HNRNPA0, ANKRD13C, NDUFA6, PLA2G1B, NR2F6, WNT9A, ANGPTL2, IL1R1, CDS2, GRM1, CDC5L, DKK3, PPFIA1, CSMD1, FAR1, DDX11, FOS, AURKA, ASAH2B, FGA, MSL3B, HDAC3, FANCL, SFTPD, RHOQ, SNX9, SHFL, BBS5, NKX2-1, SDC4, SFRP1, EIF4ENIF1, LHX8, PRDM1, NAA50, IL1RAPL1, CDKL3, CDKN2D, DMP1, MIPEP, RAB27B, PAFAH1B1, CDCA5, MAN1A1, PPP1R3F, CLEC7A, PPM1H, MCOLN1, TSPAN18, LZTS1, ATP1A3, ITIH3, MAPK9, ANKRD1, PTPRK, IDO1, BMAL2, FUT7, LRRC17, FBXL22, ZNF580, CDC6, DKC1, CAD, SLC29A3, CBL, GALNT18, SLC2A13, ATP6V1B2, SF3B1, OGG1, PLCE1, TGFBR1, ATP10B, SUV39H1, CDC23, COL4A1, TRIP13, CELA2A, SOD1, CEP85, KCNJ11, BRD1, KRT37, GLRX2, CEP70, CLPX, RPS24, CSF3R, DDX20, APOC3, MAPT, PDCD10, FOXJ3, APLP1, CD160, BAHD1, C1QTNF2, FIGNL1, PIK3R2, ANXA3, PTBP1, DDIT3, MAD2L1BP, LOXL1, FLRT2, FOXG1, AVPR1B, REG3A, PNPT1, NDUFB4, NKX2-3, CD36, MDK, ARID4B, LAMB2, ATP5PB, CAMKV, KCNJ3, ATP13A3, FXYD1, SPATA6L, MBD6, APEH, MAP6, CYC1, RAPGEF2, SEC14L2, TMEM126A, CALCRL, GPI, CASR, MACROH2A1, ATXN7, LARP7, GHRL, GPD1, ARRB2, CD109, TCAP, TRPM4, IL4, GCLC, WFDC10A, EPHB2, F2RL3, KAT8, ERCC6, GRM5, PTN, SLC17A3, GDF15, GAP43, PDXP, MYD88, DHX32, PSMD1, OR11G2, DHCR24, SLC7A7, TERT, GBP4, CACNA1E, ISL1, GBA3, NARS1, ECM1, MYBPC3, E2F8, PIGA, KITLG, ERN2, BLOC1S2, RAD51, TP53, TRMT1, MAVS, EFNB1, ETFB, FLT3, PPP2CB, CCL22, CUX2, DMPK, GALNS, JAM3, FBXO31, BAX, TWF2, BNIP3, PRNP, BSPRY, GUCY2F, RAB3A, TWSG1, PLK1, TAF1C, GSDME, VHL, STMP1, B2M, CNIH2, ATP2C2, ACSBG1, NDUFS1, CDK12, SCN10A, SLAMF8, MAP1B, CPT2, IHH, ADRB1, MAP4K4, CLU, OSBPL6, IRS1, EPC2, UBE2T, CYP8B1, BLOC1S6, EBPL, SEC23IP, HIP1, SOCS1, CENATAC, ATP6V1H, RACK1, BAIAP3, ARHGAP44, CD14, ING4, TNFRSF18, ALPK1, SIN3A, EDN1, FMO5, ZRANB3, HYAL1, RBM4, CAPRIN1, TOP2B, DAPK2, SLC38A8, MYOC, PGAM1, PRKCD, CTTNBP2NL, UCHL5, GHRHR, M1AP, MYO1E, GRM7, CNOT6L, DEFB114, TFAP2B, KPNA3, DBNDD2, GOLGA8S, DMTN, MATN1, NFE2L2, LAPTM5, VSNL1, EHMT1, RBFOX1, PATL1, LPL, SPN, MYO3A, ANGPTL4, FLCN, KLHL22, TEK, BRAF, PPM1B, ERLIN1, PPM1F, GPR37L1, HINT1, WEE2, ARHGEF19, CYB5R4, FIS1, FZD4, CTNND2, SMTNL1, KPNA6, GLRA2, WDR54, PDGFB, DBNL, DLAT, IL4R, PLEC, CC2D1A, RGMA, ZBTB7A, MRPL47, KLK3, TNFSF11, IL21, NOTCH2, GABRA5, SORL1, CLDN4, MAGEL2, ATP2A2, COL4A3, LMNB2, DNM1L, PARP14, KHDRBS1, LRPAP1, H3-7, P3H1, BICD2, SEMA3G, RAB5B, PNLIPRP2, NODAL, PTAFR, NCOA6, STN1, IREB2, ATP12A, ISG15, SELENON, FBXL7, NEMF, SPNS2, RNF175, EDA, DLX1, DCLK1, ENKD1, PDE5A, ENTHD1, CA7, RUNX2, SERPING1, RPE65, ERC1, BECN2, DHX36, GGH, ZMPSTE24, C1QTNF5, SLC27A1, DRD1, AP1B1, MTPN, PKD2, DGLUCY, TYR, PLN, VCPKMT, ARL13B, CFAP44, DOC2A, HLA-DRB1, IGF2, CHRM2, VMP1, RAB35, SNX8, NDST2, POU2F1, IFNB1, CX3CL1, CYP4Z1, GLI3, HENMT1, CPNE1, RASGRP1, CDA, RAB44, CSNK1E, TMEM43, PLK2, MYH6, F10, RAG1, BRSK2, VCX, IVD, TNR, SCARB1, APOA1, CHP1, ATF4, ANK2, NET1, BST1, ATM, FRMPD2, COX6B2, VPS13A, MEF2A, GNL3L, TRIM62, CCNB1IP1, MYO10, LATS2, KCNAB1, CRYGA, ACOT4, PSMD5, KRTAP16-1, TLR2, GIPC1, SYT9, CCT4, MAPK8IP2, ATF3, DDX4, GABARAPL2, CTNS, SNAP29, BACH1, DAGLB, C1GALT1, LIPK, HTATSF1, ANXA4, GABRA6, COX5B, DNAJC18, AGMAT, CACNG5, CACNA1F, PGAP6, SLC25A5, NPM2, BCL6B, PTGES3, FASTKD2, TRPA1, BCL2, ASIP, EIF3J, SORT1, TMOD1, PIK3C3, PLG, TRAF3, IL2, ASCL3, CHMP2A, SOS2, HRAS, MYCN, NOG, LRRC4C, CFAP276, CEACAM6, RYR3, COA8, HTD2, RRM1, SOX2, TACO1, DNM3, KLRC1, ARHGAP45, BCL2L1, VPS4A, NT5M, NUP107, C8A, CDKN1C, VASH1, MYH7, NEFH, DNAH6, CDKL4, GIP, RBM47, GSK3A, MTHFD1, BANK1, CYB5B, FAT1, B4GALT4, ATXN2, KYNU, GAS6, CDC20B, RECQL5, ING3, CDH11, CLN6, TGFB1, FBN2, PPP1R7, SPAG16, PENK, HBZ, CDX4, STEAP3, H2AC25, H6PD, CCN6, LARGE1, TAF11L6, GNAL, VPS37B, FN1, HELT, ERN1, CGA, ATP5MC1, ACBD6, ACTC1, STX3, ATXN7L3, CLN8, IL2RA, TADA2B, ERBB2, CEBPA, CYRIA, TGFB2, CACNB3, GPS2, CACNG1, ALDH1L1, PGAM2, TYRO3, HDAC10, RAPGEF4, KAT7, SNAP25, PHACTR1, MAGEA4, KIF2A, TGFBI, CEL, CPTP, NEUROD2, RRN3, SLC34A3, CNTNAP1, USP26, STXBP2, HUS1, ZPBP, IDE, FGB, CBFA2T3, TMED10, TMED1, CCDC85B, SLC38A6, CAPN1, ST6GALNAC6, CCDC68, SPTBN1, CAMK2A, KEL, PEAR1, CHRNB2, NTRK1, ATXN10, SLC67A1, MC3R, IL6, ZFX, LETM2, APP, RAD23A, CALM3, AP3B1, PARP1, CST9L, DHRS7B, RGCC, FGG, PNKP, ETS1, BOK, OPRL1, VAMP8, STBD1, CAV1, MUC3A, NMT2, UTP20, HEYL, IRAK1, CCNY, GATA2, CXCR4, CYP19A1, NPTN, SMARCB1, INHBB, GPX1, BRCC3, ARHGEF16, APOD, PLA2G5, PGK1, MSX2, COL23A1, NTS, PAX2, PLXNB2, TBX5, CDK16, GJA1, RAP1A, TMEM147, SERPINE1, CDH20, MICALL2, WIF1, BMP6, EBF2, SST, RIGI, ALOX12B, DRD4, GRN, MCM9, PDGFRA, IST1, MICA, PIWIL2, TRAK1, CIB1, CD300A, RHOB, FAT3, CALM1, CLDN7, KCNIP3, EXOSC3, ECT2, AVPR1A, INHBA, SELENOS, H3-3B, CCL24, PTK2B, CUL9, HTR3E, CDKN1A, CREB1, PADI2, RAE1, NRAS, CARD16, C1QTNF12, ARHGEF10, NUDT19, CCDC50, FGFR2, RWDD1, RIPK2, SCRT2, NF1, ATP6V1A, TAS2R50, MDN1, POLR3A, CTLA4, COG7, SMARCE1, ARHGAP19, MICB, CDC20, F2R, ITGA3, ELSPBP1, ALOX5, CDK13, TTC8, ST8SIA3, CBS, CARNS1, ATG7, NPPA, SLAMF1, EPHX2, GNA12, LTF, NXT2, GBX2, GABBR1, GOLGA8G, TBX3, MMP28, GPR68, ITPKC, CENPH, RNF2, TRIM72, NPHP3, IRGM, OAZ2, BLOC1S1, NNT, NUCLEOLIN, KLRB1, SLC39A10, FGFR3, TCP1, ULK2, LHCGR, CTSC, PLA2G3, DENND5A, GABRQ, DOK5, QSOX1, CYP2D7, CNPPD1, FOXJ1, BPIFC, DLC1, RS1, FOXL2, GREM1, ALOX15B, BRD7, AURKB, ARK2N, ST6GALNAC5, SLC18A3, KAT2A, ATP9A, GIT1, EIF4E, SMG6, BCL2L12, ATCAY, UNC13C, MGAT4A, SFRP2, CCL3, DUSP26, HTR1B, GRIK4, C15orf62, AP2S1, ATP2B2, AMIGO1, GPR65, IL27RA, LRRK2, WASHC1, EZR, SLC2A1, PMS2, DIS3, NEFM, TMEM14B, CCN2, EMP2, CXCL11, OR10G9, GAPDH, INS, PRRX1, MID1, RABL3, SLC30A6, CYBB, AGTR2, CXCL10, LARGE2, EPB41L5, BEX3, HOXA10, SNX4, FCER1G, HAP1, CHMP5, CABP2, UGT8, HRC, MEIOC, CD70, ATF6, FHL2, RHOA, BBS2, DRD2, APOB, MBD3L1, LYN, CALHM2, SEC22B, AP1S3, BBC3, ATP6AP2, GAS2L1, MAP9, LIG1, DYNLL1, APC, GRIP1, DNAJA1, EFR3B, BCKDHA, CD47, MED27, GSK3B, IFNA16, WNT7A, ATP6V0A1, CAMSAP3, CDH1, CD1C, ANGPT2, ARL8B, LYZ, MASTL, ZWINT, CLSTN1, PDE4C, GRHL2, AR, ITGB2, NUB1, PALS1, TMEM80, RELN, MTMR2, ZC3H14, DHRS4L2, SHLD1, TBCD, HSPA8, CH25H, PTGES, HDAC4, KRT4, TXNDC12, FBXO5, NR5A1, DRAXIN, UCHL1, PPP1CC, CHP2, GJB1, IFNGR1, HSPA1A, WRN, MLXIPL, DAG1, ZNF622, PLCD1, SLC17A6, SYNCRIP, USP17L21, ENTPD7, ATP6V1C2, STX11, AJUBA, MAP2, GSX2, HLA-A, NUS1, ALOX12, MRPS33, GHSR, AVPR2, BLOC1S3, DSC1, F11R, MRPS18B, SETDB1, ATP7A, LILRB1, SEMA3B, CLDN2, COPZ2, HBB, CCR1, AXL, GDF2, THUMPD3, MESD, RPS19BP1, MFN2, HSPE1, CROCC, BMAL1, SOCS5, CCNA2, DNAJC27, DYSF, BEND3, HADH, HSP90AB1, CDH8, CD3E, SUPT5H, BTRC, FUT9, SERPINE2, DRC7, DCP2, CITED1, PLPP3, BCL7C, SETD1B, ITIH2, TNFAIP3, CPEB2, FBP1, CCDC39, DEFB1, MYO7A, JUN, CEP63, SLC1A7, LRP4, SLC31A1, ACSM6, CLDN9, MYCBP2, DAB2IP, MSTN, DLL1, SNAI2, COL3A1, CD19, CDX2, LIMS1, ALG9, JCAD, PBLD, TACR2, SCARB2, SNX10, NOTCH1, LRRC66, APOC1, KIF18A, DNAJB14, CUL1, RPL3L, GRIN2A, PDIA6, ITGAV, AP1AR, KCNE4, LGR5, BLOC1S4, COL15A1, TMBIM6, HTR2B, SIX5, IL9, TFRC, FOSB, CNIH3, HDAC6, SLN, ARRDC3, BNIP1, TPR, NOTO, SFN, MLLT3, ALDOB, RAB1B, NAA15, MIOS, CSPG5, FRAT1, MYLK, SLC35D2, CA9, TNFRSF14, RELB, CLN3, BABAM1, CDKN1B, MYO5A, SOX17, SLC35D3, POLD3, CRYBA1, CD6, MUC1, IL12B, CD33, BUB1, CDK1, PRELID3A, H4C12, HOXD12, GRIA3, GRIK3, TG, EXOSC6, COQ8B, USP10, CSF2RA, LGR4, CWC22, CAPRIN2, FRS2, DUSP4, PTGS2, WNT11, RPL12, FYN, CFDP1, COLEC10, TLR6, LYPLA1, CADPS2, PVR, UBR5, ATP2C1, SEMA3F, PDE4DIP, FGF1, NR1H3, GNG4, AP3S1, MAP3K20, GPNMB, MRTO4, PARN, MAPK13, KCNJ6, CS, IL7, CDK5RAP3, LILRB2, HORMAD2, HLA-DQB1, CR1, ADH4, MCRS1, MAGI2, CABP5, BPY2B, STT3A, MBOAT7, CLASP2, ARHGAP27, CYP27A1, ATP6V0A4, BFAR, ARHGAP18, PSPH, NR0B1, VTI1A, ORM1, FERMT2, G6PC2, STX1A, NACC2, NAV3, SPRTN, PDGFD, MAMSTR, SEPTIN9, ARAF, APPL2, TENM2, C4BPB, ECSIT, IGF1R, RORA, ANKLE1, CMYA5, ARIH2, SIRT3, SLC27A4, ROCK2, ARHGAP22, CLDN1, STXBP1, CLCA2, HS6ST2, CRACR2A, MIF, PTPRB, KNL1, PURA, BAIAP2, RNF19B, NEK6, CER1, PCK1, MARVELD3, TLN1, HGFAC, FGF8, MYLK3, PPP1R15A, LRP5, CDK5, GRSF1, DNAJC5, ADAM28, CYP3A7, DRG1, GPR17, SLC9A4, NID1, CHST5, KIFAP3, EDN2, HHIP, ADCYAP1R1, RANGRF, DIABLO, BCR, GABRR2, ARHGAP8, APOBEC3D, PAQR5, UBE2K, TMEM150A, HIPK2, ETNK2, BCL2L2, INVS, HYAL2, ONECUT2, ARSB, NFKBIA, FAM3A, KMO, SMARCA2, GATA3, AUH, NLRP1, PORCN, FER, PIK3R4, PBRM1, HTR2A, EARS2, VPS8, FZD1, LATS1, ECE1, GPD1L, C1QL2, TRIM37, RAPGEF3, DHX34, NSMF, SLC6A15, SAV1, IL10RA, ELOVL2, LRP3, LILRB3, EIF4A1, GDAP1, SLC1A6, NFATC4, TP63, SPRED1, CAV3, RABGEF1, GH2, TAF9, COL1A2, LARP4B, CXCL6, DNAJB9, ORMDL3, OCRL, PRAM1, HCRT, TICRR, IRAK4, EPHA1, ANKLE2, MSN, FBXO38, ATP4B, GABRD, MRPL39, PLPP2, SF3B6, CALHM4, PIK3AP1, SRSF3, KLRD1, EIF2B4, AP5S1, FEZF2, IDI1, RBP2, SFSWAP, SPRED2, CCL8, BCCIP, KANSL1, HOXA11, RALBP1, DHX58, BTK, MT-ATP8, ARF1, HOATZ, S1PR1, IFT140, PRLR, CHMP1A, ATP1A4, CDC42, MTCH2, CDK19, RARA, MLH1, TINAG, SAP30BP, ITGB4, CTDSP1, CERCAM, HACD4, NPR2, WAS, RAD9A, SLC9A1, ELOVL7, CLTC, BPNT1, SHH, SURF1, IQCJ-SCHIP1, NCF2, FAS, SYNE2, GPT2, APC2, FUT4, ENG, EXT2, AKAP9, APOA4, KIF14, RRAGB, CHMP1B, IPO5, HACL2, ICAM1, CHRNA4, AICDA, RGS4, CCRL2, COMMD1, CSAD, ATP5MJ, OR5H6, FIG4, BRSK1, AK9, IFNG, AKT1, EEF2K, CYFIP1, MED8, HSD17B4, EDNRB, CD1D, FOXA1, TEX101, GRIA1, SOX9, JAK2, PLEKHA1, TRMT9B, INPP5K, CDKN2A, TAP1, IL12A, TSPO2, AIM2, NRP2, MARK2, MTURN, NPM1, HADHA, MRPL4, RHEX, RCHY1, MT-ND4, CD44, UBE2N, CCAR2, ATP6V0C, EIF5, PLA2G6, DRC4, ATAT1, TDRD5, LIPA, STAC2, TLR7, FOXO1, IL17RE, APOC4, CYP2S1, MARCHF1, APOC2, NFKB1, SIX2, NOS3, H4C4, CDK9, ARPC1B, AKAP5, SLC43A1, GTPBP4, MED10, WNT4, HRH1, CCL2, H2BC14, RSAD2, RHOU, LRRTM2, KRT75, PFAS, BRCA1, EGFR, LHX2, RNF207, ADSS1, BCL10, PRR4, ARHGAP17, ARID3B, DMRT1, GPCPD1, CCT2, LILRB4, KIF13A, DPYSL2, IL6ST, HOXD3, RBM19, CPS1, ARFGEF2, RNF111, SLC35F6, OLIG3, BIRC6, SEMA3E, ASNS, SOX8, ZBTB7B, GRIN3B, CDK2, MACO1, NDUFS4, TPST1, PPP3R2, SHANK2, SMC4, C5, PBK, DNALI1, CCR9, HAUS6, FSD1, LUZP4, DLG1, CRB1, ADGRV1, TREM2, CXCR3, YWHAE, CPSF4, SLC17A5, S100A10, IFNW1, GATAD2B, CTSK, PRRC2C, TRPC5, MNS1, RAC1, UBE2I, BDNF, RTN4, RSL24D1, TAOK1, FETUB, DCUN1D4, PLB1, CYP4F11, TFB2M, SLC10A7, FGD1, NCK2, ELOVL5, IRAG2, CALCR, MED25, COA3, INTS7, TWF1, RAB14, PIP, ANXA2, TMEM131L, CHMP3, CAST, DCN, FZD5, FGF6, LOXL2, PHYH, KIT, PPP3CB, MAP3K3, SMN2, ANO1, ARHGEF18, EP300, SMURF1, NME7, CHRNB4, ARHGEF5, TNFSF14, ARHGAP11A, SPOPL, CDO1, UBB, HHEX, BST2, S100A1, PDK2, BSND, SYT6, EGR1, CFAP251, DYNLT5, ITGA1, GOLGA8O, JADE3, TMEM183A, TRPV1, PSMD10, HACD1, EGR2, CRYAB, AGBL3, FOXP3, ATP5IF1, KIF7, SOX11, BLTP3B, NDUFA8, CLSTN2, DUOX2, CHRND, MFSD2A, AMTN, ATG16L1, CACNB4, ADCY8, CEACAM1, TNFSF13, ITGA9, DOCK10, NUP50, NOS1, EME1, ATP5F1B, USP47, GJB6, ALDH6A1, FNIP2, FBXW7, EPO, CALCOCO2, PPP3CA, PRL, PRKCE, BICRAL, GDF7, MUSTN1, GCFC2, CLEC12B, CSF1, ATG5, ATIC, F5, GRIPAP1, VTI1B, FRK, HIF1A, INCENP, NSDHL, GRPEL1, LOX, SEMA7A, PARL, NEGR1, STUB1, KCNK10, GSTP1, PDE11A, MEOX1, IGFBP6, APOE, CCBE1, CPAP, MTA3, CCR5, CLEC4M, KCND2, EOMES, GCK, SH3RF1, NR2F2, CTNNB1, LGALS9C, NRP1, NUDT11, TERF2IP, SLC22A1, CORO1C, JUP, TIRAP, RASSF2, SLC5A8, BACH2, HS3ST3A1, PKD1, MAP2K7, GLDC, KIF3B, CASK, CATSPER3, HBG2, CCP110, ARL2, CA2, PLAA, TBX20, ESYT1, TTLL1, PPP1R12A, SNAP47, KLHL12, CTTNBP2, MYH11, TRAF6, PRKCG, EDN3, CRKL, TRAP1, FMR1, DNAAF4, ATP6V0E2, SIRPB1, RUBCN, STK24, CCDC47, ARL6IP5, GOLGA2, SLX1B, SPON1, HFE, GPC6, SNX6, MSH5, P2RY6, ITGB1, TAF12, TAF8, HSF1, SIRT1, MIIP, NPC1L1, TDP2, PINX1, ALDH9A1, DLG5, HSP90AA1, SLAMF6, WHRN, PLIN1, CARD8, VAMP7, NNAT, CCL21, EIF4E1B, IFT122, USP17L1, DERL3, EXOC6, COL11A1, NUPR1, H4C1, ZFP36, ITGAX, TNFRSF1B, SLIT2, LRP2, CYP1A2, SEPTIN1, PLCG1, CSK, EPCAM, PALM3, TMOD3, DEAF1, RYR2, HES1, TGFBR3, SPIN1, RASGRP2, OR10AG1, GRID2, MBD4, CLEC16A, VTN, CNP, PDE3A, CEBPE, HDAC9, NTF4, ANGPTL3, APLN, POP1, NEDD4, TLR4, ZNF335, TCF25, CYP26B1, LAMTOR5, FAM161A, BIN1, HCST, LIAS, CLIC2, HSPA1B, KIF5B, ENSA, DCST2, ARPP19, HNRNPD, OTX1, MAGOH, GRIN1, MEAF6, SMAD3, PTPN20, HOMER2, PER2, DHX30, ANP32B, PDPN, QNG1, SCN1A, GNAT1, SRP72, RFK, BTN3A3, APLNR, DNAI1, MTO1, HDAC1, RELA, PXDN, DUS2, BAD, DENND1A, IKZF4, RET, PITPNA, SMAD2, PGM2, RANGAP1, CPSF3, H2BC8, BCAT2, ZSWIM8, ATP2B4, MT-CO1, KLHL25, EYA4, IL1A, AK6, NEK7, RNF112, MECP2, CACNA1G, POLD1, TRAPPC9, CRTC3, SLC38A2, ARHGEF7, PARP2, SLC1A1, RPS3, NDUFB5, SOCS3, PCID2, GNB3, CDYL, SLC30A5, FERRY3, ARVCF, KRT9, HEY2, GPER1, SPTSSB, TAF5L, NUDT16, BTBD3, CDH13, CBLB, CEP97, DDX3X, FKBP15, CCL5, CPE, CFAP161, TRIM33, MCM3, ARMC12, CDK7, KLF4, DEFB103B, DDX39B, APOL1, LILRA2, AMER1, GCKR, HERC4, ATF2, RACGAP1, SLC7A13, GPR33, HS2ST1, VDR, EHHADH, CENPE, ASH2L, EME2, B4GALNT2, SLC17A7, IL27, LCE3A, FAAH2, MBTD1, GAMT, DAAM2, CLIP1, FUZ, PDC

Column: peerj-13-20467-s006.xlsx-c5_go_v2023_2_Hs_symbols-Unnamed_65
Genes (1962): ALDH1L2, ELOVL6, ENPP1, ICAM1, FLRT1, FRMD4A, SLC8A1, PRXL2C, GHR, LETMD1, PDE8B, CAV2, KCNE3, CPSF6, ATP7B, TNFSF4, ZFPM1, CORO7, CALHM5, SCP2, CDK5R1, TRIM24, TACSTD2, MYH4, SPART, SCN10A, CHGA, AK7, LTF, SERPINE2, ALKAL1, SLC4A8, ECT2, CAV3, PPM1N, EFNA5, NCBP1, ODAM, NSD2, ARHGAP29, ATG10, CEACAM1, MAPK3, DSN1, HCN3, ATG5, PLA2G2A, MBOAT4, GRM5, SLC17A7, VIPAS39, HMGB1, IL5, ERCC6, LCE3B, RIPK2, TYW3, DNAH1, MAOA, CXCL13, DRG1, SLU7, MYOC, TNF, CSNK2A2, VPS72, ARL1, BPY2C, CDK5RAP2, CTSH, EEF1A2, RAB7A, MLYCD, AIFM1, TREX1, CRNN, TBP, AP5Z1, MRPL48, NDUFA6, DCSTAMP, FCER2, C1QTNF1, DAB2, CASP1, TNFAIP3, GSTZ1, BYSL, PDE6A, C12orf57, DUSP28, CATSPER4, GPER1, JMY, C2CD2L, DOCK4, ETFBKMT, C9orf78, TCP1, NSF, EVL, XRCC2, HLX, TMEM9, HSPA13, PDGFD, MALT1, CFAP300, CYP1A1, RTN1, BMPR1B, HBZ, FRMD1, AGTRAP, PTCH1, HNRNPAB, CXCR5, POLE, RPL13, NDUFB6, OOEP, PCBD2, MESP1, KCNIP4, CDON, CKLF, CUL2, DHX36, AGBL4, CRIP1, MTLN, TAF10, TSN, BMPR2, ERCC1, SORT1, RNF220, STAMBP, P2RX1, LATS2, SLC35H1, CAPN10, IL6R, POLDIP2, NMD3, AXIN2, PPP3CB, BRCA1, PAIP1, HS3ST3A1, ATRX, TOB2, SMPD4, SCN1B, MIPEP, CNIH3, MBD3L2, POLR3B, TEAD2, ACSS1, METTL14, CBLL1, MTRR, HCN1, SLC29A4, CYFIP1, KLRC2, CSF1, PHB1, CX3CL1, MACROH2A1, TAOK1, ATP6V0A1, ATP1B1, PFKM, KRTAP2-1, SERPINH1, ATXN7L3, TRDN, VIL1, MMS22L, CLSTN1, MAJIN, CHRNE, ATP13A4, BRSK2, GDF5, DOCK7, IK, CXCL8, BCL10, KCNJ8, ATP2B4, DOCK11, DHCR7, HFE, CEBPA, SMNDC1, DUSP5, SUV39H2, PAQR6, CDKL5, STON1, ELOVL3, MFHAS1, LIMS2, PLA2R1, VPS4B, MTX1, UNK, NEUROG1, KCNAB1, IL12B, TBX19, ERCC2, C2CD5, SMARCA4, LRRK2, RETREG1, PHF10, SYT1, JCHAIN, CAMSAP3, PAX2, EPGN, CALCRL, METTL5, KCNJ4, GIGYF2, NQO1, MR1, APP, COMMD9, BDH2, FCHSD2, BPNT2, CAMK2G, RHBDF1, EDN3, SERPINB4, MARK4, GABRB1, GRIN2A, MYH10, RBFOX2, BDKRB2, ETFA, ASAP1, DEFB118, SRC, SLC17A8, GPD2, CLEC4E, LIMD1, FGFR2, RNASEL, CDH13, CORO2B, PDE5A, ASTL, GCM1, HEG1, C8B, CD63, CCL25, COX6C, CYB5R3, VEGFA, CAMK1, GABARAP, ANGPTL6, ADH7, APBB2, CRK, CYP46A1, HAVCR2, SEMA3G, SGMS2, ID2, VCP, CLDN19, CACUL1, TCOF1, CNOT11, LRRC8D, KHDRBS2, MICOS10-NBL1, SERPINE1, GBP2, CACNA1A, BEND5, FGFR4, UTP23, OXA1L, USP32, PLK2, FGF18, ELAVL1, ELOVL1, GHITM, XYLT2, SIX1, UCMA, MBD1, USP38, ARR3, BOK, USP1, CDKL3, FOSL1, ZBED2, RHAG, CD81, PKIA, PTK2B, IGBP1C, B2M, ITGAM, RAB4A, STAG3, TRIP4, C17orf58, YKT6, DEGS1, MFSD8, PI4KB, WDR5, RELN, POFUT3, CSRP1, IL1A, CEP135, TRRAP, RHOC, CLIC2, PLN, LARP6, F7, LRGUK, CUEDC2, RIPK3, DHRS7, FZD7, GPAA1, EIF3K, IL12RB1, LMOD3, BTRC, RRP8, PLA2G3, PTPRJ, S1PR1, CBARP, RBP4, RYR2, PNP, LAMTOR5, PRSS8, BCOR, NTF3, IFT81, TMEM126A, NAB1, WFDC10B, C5AR1, RPS3A, IL6, CLDN6, SND1, MMP24, F11, IQSEC2, MAPK11, GLRA3, CCR6, BAMBI, MT-CO2, DNAJC19, CTNS, STK40, ATP5PD, PALB2, SERPINB7, PHLPP2, ACSF3, CREB1, LHX2, GPRC5C, SOS1, ARSA, CLDN5, MYH8, DUS3L, CYC1, BRD7, AKAP6, CABP4, GRIK5, CPLANE2, TRAF2, TAPT1, CPAP, SDC4, GCFC2, FBXW7, ATP6AP2, COPS2, CALCR, KANK1, SRI, TNFSF14, EN2, UBE3A, CFAP45, PLA2G10, BGLAP, GJB2, SH3PXD2A, EGF, VAMP7, GABRE, NEUROD1, WFS1, RAP2A, SLC51B, MAOB, SRD5A1, CCL22, GAS6, LATS1, BICD1, PARP2, LHCGR, TFPT, LEP, CTSS, ARID5A, CCL23, CD40LG, KAT7, ILDR2, FLNA, ANXA1, MMP8, ALDH8A1, DYNLT2B, CCR1, PIP4K2A, PDK3, HS6ST3, PLA2G6, LZTS1, ARHGEF9, H3C1, FBXW8, UCHL1, GDI1, KMO, CSRP3, HLA-DRA, CC2D1B, FBXO8, CCL3, PRKACA, PHGDH, FAM110A, SLC17A4, POP5, AJUBA, LEF1, ITGB3, SHMT2, P3R3URF, MRPL40, RER1, GLYAT, CDK13, KRT38, BOD1, POLH, DAG1, ALS2, KCNS1, LTA4H, KLK5, NHERF1, SDF2, UBASH3B, APOD, EPHA1, FBXL2, CLASP2, FGF9, SORL1, ITIH3, SLC17A6, WNT3, EIF4G2, ITIH4, MED28, CPEB1, AXL, SNTA1, F2RL1, GRPEL2, ASCL4, STOM, NEDD9, VPS4A, COX17, PRKN, CCL7, SLC43A2, TAF15, PIGB, PAK5, CCL1, CHAMP1, MED31, DNM1, ENTREP1, CCDC124, CDK5RAP3, CHI3L1, ITGB2, HLA-F, PPARG, MEGF9, SRP9, DSC2, CACNG4, KLF2, BRCA2, JAG1, HP, DYNC2I2, SEMA4A, ZGLP1, VPS13C, UNC50, MMP3, RAB27B, IRAK1, KLF4, CARMIL1, LGALS9, LTBR, NTRK1, HCK, CD4, APOC4, PIKFYVE, SHMT1, SLC30A7, EVA1C, TAF11L7, AP2M1, GNAI2, DMRTC2, PCSK9, GBX2, POU3F2, TDRD6, CNEP1R1, MED9, RUNX1, EXD1, CAMK1D, GOLGA8Q, MGAT4B, ANO6, SRCAP, ATP6V1C1, ATF4, DOC2A, MOGAT2, CLC, VPS11, ARHGEF5, NCOA5, MED26, MYO1B, TWF2, ATP2C2, HIPK2, C9orf72, EPPK1, TUT4, DNAI3, ADRB2, EXOSC6, PDZK1, IDE, ATP6V1B1, CDC42EP2, EPHA2, HGF, BBS5, BAD, ATP2A3, SCFD1, SLC5A9, SMARCC1, LRP1, MPEG1, NTHL1, EPHA6, MYL2, AP3B2, CD40, TSPO, PARP14, PLCZ1, ITLN1, CACNG6, EHMT2, CXCL10, PPP1R15B, NFE2L2, NF2, KRT76, CREBBP, USP7, CTDSPL2, DEFB114, BAP1, PURB, DENND5B, BMP2, ATP1A4, VSX1, CD74, AVIL, RORC, GTF3A, FXYD2, OPRM1, HADHB, STX4, CFL1, TNFRSF14, EPHB1, IL33, GRIP2, CPT1C, CIB1, APRT, IFT122, GOLGA8H, HDAC5, CYP4F12, RGS2, BMP10, NDP, ANXA5, BACH1, FUT4, PHF2, ANKRD1, GIPR, NEFL, VEGFC, PPM1J, KHDRBS1, NEURL1, SPTA1, MTNR1B, ST6GALNAC6, CNTN2, FGFR1, PIK3CB, DNM2, RAC2, POU4F1, SELENON, IL10RA, LRP8, ANXA9, SLC7A2, TRIM46, DCTN1, DNAJB12, TBX1, BARHL1, SEC24A, GPC2, PLPP1, CEACAM8, PCLO, CARS1, CABP7, CAMK2D, MRPS16, UHRF2, H2BC9, DHX33, TGFBR2, P2RX7, VSIR, PRNP, HPN, CD151, CCNA2, EML1, TSLIG3A, CDC73, SIRT4, CDKN1A, ACOT6, IFNE, AP1B1, CAPG, CD1E, CLEC4D, CECR2, IRS2, CSNK1A1, CHMP4B, NFIB, OTX2, POLR3E, IL17REL, MRPL4, PKN1, GREM1, LRRTM1, DXO, RAB11FIP3, ARF1, REST, CD38, HADH, MYO3B, SIRT7, HLA-DMB, PBLD, STC2, CSN3, PITX2, HES1, HOOK3, HNRNPU, LIN7A, HSPB1, NDUFB9, PEF1, PWP1, PPP1R14D, SLC36A1, GRIK4, POU2AF1, SLC15A4, CXXC4, MSX1, MAGOHB, RNF41, CASR, GPSM1, LILRB3, KLHL22, CYP17A1, COLEC11, ERO1A, CYP2U1, PDE2A, ARHGEF2, RPS23, GPRC6A, TBX5, SEC16A, MARVELD3, FUT5, PITPNM3, FGR, MLH1, ITPR3, CETN1, SIX4, HLA-G, NRG1, CHP2, BNIP3L, BLOC1S5, APOBEC3F, OAZ3, FYCO1, RPSA, RAB3B, MAPRE3, HSP90AB1, FLT1, CHRNA5, EIF4A2, TRMT10A, CASK, CFAP47, IL20RB, HSPH1, HDAC6, MYO7A, LRG1, CLEC5A, TMPRSS12, LHFPL5, CHRND, SLC35A1, CREB3, LYPLA1, ARHGEF10L, GCA, AMFR, CACNA1H, UQCR10, NR0B2, NCKAP1, TRAF3IP3, XRCC5, RBP5, CDYL, UPF1, PRKCD, ARL2, GLTP, RTTN, AKR1C1, GSTP1, APOL2, CORO1A, NSUN2, PCGF2, FKRP, BIN3, HIF1A, PIGC, ANGPTL4, TOMM70, KMT5A, SLITRK1, SLC7A5, OGDH, CHPF, FASLG, B4GALT5, RAD54B, BAK1, EFNA1, FLRT3, CAPRIN2, HEXA, TRAM2, PPP1R9B, NTSR1, MITD1, H4C13, IL13, ZPBP2, DRD2, MYBBP1A, RBCK1, GAS2L2, WNT1, KLRC4-KLRK1, ACBD7, WDR72, PTPRC, SYDE1, IFNGR1, RC3H1, HTT, HELZ, MVP, CTNND1, GPR83, APOE, ARHGAP9, CALM1, TTK, FNDC3A, CSF1R, CLDN18, CELSR2, CYRIB, CELSR1, NUBPL, TST, CSK, CPTP, BCL11A, SEMA3C, NLRC3, CGNL1, MFSD2A, NDFIP1, CHD7, FAM89B, POF1B, TMED2, IL4, CFAP36, HAND1, DEFB115, CLN8, TMED10, APH1A, AUTS2, FCGR2B, ASIC1, EDN1, SUV39H1, HACD2, ARHGAP45, SPRED2, CBFB, DNAAF1, KCNE5, IL7R, HEXB, RRAGC, FHOD3, AP3B1, IL2, VNN1, ETF1, IARS1, TRPV4, NR4A1, ATF5, DSG1, ADSS2, DDX47, PPFIA2, SLC11A1, OR13F1, AP3S2, PLXNA3, TAF1L, GIT1, GPI, SLC9A1, GFAP, PLS1, CASP2, TSC1, SPRED1, CPB2, KDM6B, RBMX, RAB3IP, INHA, ANG, H2BC15, DEFA3, KIF20B, CYP24A1, FBXO7, CDK1, BBS7, ZBTB46, CACNG2, NDUFA9, GTF3C1, MARCHF1, TFDP1, FGD2, CCR7, CD1D, CDK5, BBS4, CACNA1F, TAFA5, MT-ND4L, GART, LCMT1, CCN1, IL16, MCEE, CTSC, GAL3ST1, CROCC2, MAVS, STAC3, MBLAC1, AVPR1A, FGF13, TP53BP1, SRSF9, NEMP1, NOS3, IMPACT, FANCA, MAPT, ING4, SAP30, BMS1, BTK, SF3B2, PIK3R1, EDN2, HDGFL2, LUM, NUMA1, CHMP2A, CD84, CIDEB, HSP90B1, FA2H, BRD2, PPIA, PRDM9, ASB2, PARP11, MBIP, ZDHHC21, OR10H1, GCNT1, NGEF, RFPL1, MEN1, RAP1B, ARHGAP25, ARFGAP2, VANGL2, CRYGB, WNT2B, DZIP1, LGR5, SGO1, SETD2, ARHGEF19, LACRT, HSD17B6, SPX, USP17L22, PAQR3, PHOX2B, TPST2, DGKG, MYO7B, TWSG1, PKD2, SDCBP, TOMM20, ANK2, CRCP, KLHL20, PLIN2, COL16A1, C3, NCKAP1L, COMMD6, LGR4, PPP1R1A, IAPP, CELF1, CDKN1B, HTR2A, DNAJB2, APPL2, SAMHD1, CLDN15, PKD2L1, STX1B, IL33R, GPLD1, CCT3, GDA, CXCL12, NCF1, GNMT, BAZ1B, FZD5, CCNB2, PITPNB, FOXF1, TTC7A, PELI1, NDC80, CELA2A, HDAC2, WNT4, ARIH1, ARID3C, SORBS1, SPRY2, CHRM3, GABRA1, LOXL3, FES, DTNBP1, FKBP1B, CDK9, NR2E1, CBX5, SHROOM4, HSPA1L, CDH1, SPTBN5, HSPA2, BMI1, ALKBH1, HTR1B, FOXP1, MEPCE, HSPD1, KLRC1, ATXN2, KARS1, RPA1, HTR2C, ST6GAL1, PPP3CC, COX6B1, FGF10, MID1, GDF2, IKBKG, PLK3, SOCS3, TGFB3, RYR1, IZUMO1, NDOR1, DYNC1I1, ATP5F1B, MEAF6, XCL1, GABRA6, SLC22A13, NAV3, LAMP1, DLD, PGD, PPP1R3G, SOCS5, DHX37, BRCC3, ANKRD54, HES5, EP300, BMF, GALNT2, GNPAT, TLR5, ALOX15, IGFBP7, NUP54, MAGOH, H4C11, IL34, FGB, ATPSCKMT, CHST6, MAN1A2, CST2, CD8A, PAFAH1B2, LRRN4, MACROH2A2, GNAS, NR5A2, DPYSL3, EXOC6B, NUP133, KCNJ15, MGARP, XKR8, KCNK12, ATG101, BRAT1, ATP6V1B2, LGR6, LHX9, FBXO22, WDPCP, APOC1, VASH2, CCNB1, BDNF, EGR1, TGS1, ST8SIA1, LMNTD2, GRIK1, OR11H1, ENOPH1, PARP4, CNOT3, RB1CC1, CNR1, FGF2, LILRA5, SUSD4, PRLR, ARHGEF25, PXDNL, DPT, HRG, ADIPOQ, ERFE, PLVAP, APLP1, HIPK3, NES, KIF2B, DPM1, MTPN, SLC6A18, TNIP2, CHMP1B, UNC93B1, CTH, SERPING1, CD36, FGF7, INS, CRY2, NOTUM, PRKCE, CD46, WNT5A, RACGAP1, BRAF, XBP1, KIF5C, STAT3, MYD88, CD70, TLR4, VMA22, SOX3, SMO, DCPS, FAT3, DNM1L, NKX2-2, RABGEF1, BCL3, NAA16, GPR137, MICAL1, GHRL, RPS25, MEF2C, TREM2, MID1IP1, KAT2B, TRH, TPO, RPS6KB1, POLA1, CDH9, MKKS, TOPORS, NOTCH1, WRAP53, CDKN1C, SPHK2, DKK4, DET1, SCN11A, ROBO1, MRPS18C, HAP1, BBIP1, ARL2BP, TAF13, NFKBIA, CACYBP, RNMT, CEP192, NF1, GLYR1, PIRT, MYO3A, KAT5, LRP5, ASS1, FZR1, NPNT, TRIP11, CLSTN2, ANKS1A, DHFR, DAW1, CSNK2A1, RPL10, AKT1, GOLPH3, AURKB, CCL24, ATP5MC2, COL18A1, SKI, ESR1, SHH, DDX3Y, MED11, TPR, PRKCB, LRRTM2, B4GALT1, MCM4, BMP7, POP4, HTRA2, THOC1, AKT2, IFT20, ATP6V0D1, SH2D3A, TTC1, GAS2L1, GSK3A, CDC42, GNA11, CDC25A, TRPM2, SFRP2, SPAG9, HAS3, FOXA2, CYP19A1, CCDC69, ENY2, FBXO5, ATP4A, CNPY3, BPTF, THBS1, STXBP5, PCDH8, SIRT1, RAB29, TINF2, AKR1B1, USP27X, CCDC85C, NCR3, ITGB6, PHLDB2, CXCL11, FRAT2, MEFV, CEP85, SH2B2, STT3B, PLEKHO1, MBOAT7, MYH3, BMPR1A, ASPRV1, NMU, H4C5, CES1, ANKRD17, ZC3H12A, BAG4, ATP5MK, FOXI1, SCRIB, AMBN, DLGAP5, IRX3, SLC67A1, MDM2, ATP6V0B, PKLR, CCDC125, SMARCAD1, FABP5, ANKZF1, TMOD1, NT5E, RPS6KA6, DPF1, MRPS34, FTCD, ISG15, CFAP20, HLA-DRB5, USH1C, AURKA, KDM2B, MUC1, APOA1, MAGEA6, MERTK, IFNA17, ARMC2, PTPRT, KNL1, GAK, KDSR, CRY1, TAF6L, MDGA1, LTB4R, SGCA, AVPR1B, ACSBG2, GJD3, PLA2G4A, NFRKB, CCDC40, EIF5A, OMA1, FBXL14, GABBR1, GNAT2, NCOA7, CWC25, EXOSC7, SOX6, SOS2, CHST2, ST8SIA4, SERINC3, TGFB2, RIN3, ATF2, EIF2B5, AP2A1, RBM5, OPN3, BCL2, CARM1, GABRR3, EDA2R, EYA1, YWHAH, ELAVL4, ATN1, CCND1, AURKAIP1, UBE2W, WDR77, SMU1, LZTFL1, ATP5F1C, N4BP2L2, AR, PTPRF, TMEM39A, SHLD2, COL25A1, RNF31, RPS6, PRKCA, CD34, ERLIN2, GPX1, MAPK14, CALM2, FAT4, TMOD2, SLC25A4, STXBP3, PDGFRB, MTM1, COL3A1, PI16, GABRR1, IFT140, FSHB, TLR3, OR10C1, PDE4D, SOAT1, NDUFA7, ITGA8, HAUS7, SUCO, TPRKB, POU5F1, FLG2, VAV3, PNPLA6, PFKP, CDC27, GRIA4, CTSG, CR1, FOXG1, SCUBE1, PSMD6, ANGPT4, ANOS1, ZNF609, CYP2E1, TRIM68, PARP10, BCS1L, CXCR4, AVPR2, SH3RF2, CLU, GOLGA8T, RAD9B, ARHGAP12, PDXP, NR4A3, ATP10D, BCKDHB, COQ9, PROX1, PGF, KPNA4, ADAP2, GNAO1, PYCR1, IL1R2, ARRDC4, SELL, PUM1, IFIH1, PABIR1, PKIB, AGO1, EDA, E4F1, DHX9, GSG1L, TRIM29, PSMD10, KNTC1, SCNN1B, NUDT3, PTPN21, IL1B, CD22, CLNK, GNA13, CXCL1, FASTKD3, CCNE1, SLC27A4, CACNB4, SMAD3, PTPA, SCN1A, LMO4, GRIK2, IFT80, HS3ST3B1, HOXA5, PCBP2, SAG, CYP2J2, TMEM14C, ANXA3, EIF2AK2, EGFR, RHEB, CCN4, IRX5, SDAD1, EME2, FTL, GEMIN2, BLOC1S2, KIT, SEMA5A, SLIT3, SQSTM1, BICDL1, RARG, WNT9B, CALR, HUWE1, TRADD, CDK4, KCNJ12, KIF14, IL23A, ATM, KCNK2, CDH11, HMOX1, FRMPD4, SOX5, CYP2C8, EPHX2, PIK3C3, DEFA5, MME, CEBPG, MAP3K20, ASNSD1, STX3, TNFRSF1A, GATA4, ADH5, UFL1, WIPI2, ATOX1, CD2, FITM1, NUDT7, SIRT2, ALPL, PPFIA1, SMC1A, CYFIP2, SOD1, COG8, HDAC9, APOC2, ARMC10, USP17L10, IDH1, BSND, ADGRF5, PIWIL1, TUB, SH3RF1, CEP97, FKBP1A, SPI1, EPHA4, DDRGK1, PRICKLE1, BIRC5, IFT172, HYLS1, BEX4, CXCR2, PHB2, TMUB1, DLG1, FADS1, ESYT2, GRIA1, SLX4, HOXD13, OVOL2, GPC3, TAF9, TAP2, EPRS1, PPBP, PATL2, PPP1R8, VMA21, CTSK, HADHA, SACK1D, FABP3, ATG3, NOTCH2NLA, CERS2, RTEL1, AMDHD2, NRP1, BIN1, FADD, LIPM, TLR8, NLRC5, GMPR, SYT7, RNF4, LCP2, CD3G, PLCD3, SYNC, P3H2, THY1, FXR1, CTNNA1, FKBP4, RND2, PPP3R1, PDK2, TBK1, IL11, IGF1R, SIRPG, CSF2RB, LEPR, CCDC88B, C1GALT1C1, APPL1, IER2, EFCAB7, C2CD3, RNF185, BORCS5, LIG3, RAB5A, VTN, DDX23, JMJD6, OPRK1, FBXO4, PMEL, SLC22A2, ATP6V0A2, CD300LF, NDEL1, MSX2, SLC30A6, FOXP3, GBA3, HERC1, KIF13A, SLC38A7, ALOX15B, TYRO3, ADCY9, SNX7, PTPN2, NLRP3, MAPK15, ULBP1, DERL1, ARHGAP18, CDH22, IRAK3, LPCAT1, CTNNB1, TERT, MSH6, WNT3A, ARHGAP20, SPHK1, TAS2R60, MT-CO1, KCNAB2, DOK7, ANK3, FOXC2, DSTYK, ATP8A1, STX19, FHL1, GRK2, PLEC, SLC1A7, EPHB3, GPR35, SNAPIN, MACF1, GNAQ, NAT10, BACE1, BMP8A, PTPN11, HIP1R, PCK2, KRT1, ZNRF1, ITPR1, RPL4, NR1D1, H2AX, COL5A1, DAB2IP, KIF4A, ARHGAP11B, CCDC66, AP4B1, AP1G1, CD1A, HLA-DRB1, CD44, DCUN1D5, DLX2, ATP1A2, DOCK10, PCF11, SEC14L1, CRH, FPR2, MBL2, AFG1L, RIT1, CDH2, C15orf62, LIPA, MCPH1, NDUFB5, CASQ1, DENND1B, SLC7A8, SIRPA, KGD4, DAXX, ASCL2, STK39, CHMP6, SNAP25, FYN, GLRX2, CAV1, XYLT1, CACHD1, UBE2B, DUOXA1, AREG, TOPBP1, APOA2, FRMPD1, ASCL1, WNT2, FUS, OGT, FLVCR1, ST3GAL4, AURKC, GBP5, TCF12, CDX1, ZBED6, SPTBN2, RDH12, RALB, SPIN2A, PDCD4, SLC2A4, WDR83OS, FOS, CENPF, CHMP2B, SNX3, CCT5, SMPD3, MICB, KIF9, TRAK2, CUX2, CYP4A22, COPA, ATOH7, TGFB1, FGF16, IER3, MDK, CNGB1, ATP6V1A, IQCB1, LCK, CHRM2, PTH, NDUFS5, PGK2, CDC20B, ERBB3, HDAC4, MPC2, ITGB5, NUDT16L1, MYCBPAP, CALB1, BRINP1, HINT2, NRIP1, CLDN20, EXD2, HUS1B, ITGA2, HSD3B1, SNX18, INPP5K, SMAD4, TLR7, EDNRA, GATA6, MUC4, RIOK3, ASPG, LILRB4, KDM1A, ALDOC, SHFL, ENDOU, CAMSAP2, GSK3B, NTRK2, HOXA11, DAGLA, CCN3, DNMBP, PTTG1IP, CTDSP1, TSC2, ARHGAP44, MGAT5B, MRE11, ATP6V1D, CNOT7, GAS1, ARPC1B, DNAH7, APLNR, CLTC, TGFBR1, NDUFS2, CEMIP, ITGB1, SLC44A1, SOX9, MECP2, BTN2A2, SSTR3, TF, VTI1B, BANF1, CD24, RESF1, BRK1, RAN, PRMT2, INO80, BECN1, CLEC4G, ARHGAP24, BAX, NFATC4, CRP, DMTN, MYRIP, CCL3L1, TP63, DDIT3, EIF4E2, PRELID3B, HDAC1, GPS2, MTPAP, HERC5, PIN1, IRF8, AIRE, CLTCL1, DDX3X, NOG, IDI2, BCL2L1, REG3G, SNCA, FIS1, SLC38A9, ATG12, CBLB, ATP2C1, PLAC8, PIWIL3, BPHL, KCNMA1, KANK2, HDGF, CLN3, KANSL2, POMC, EDC4, KRT5, PAX6, MYOCD, AREL1, CDC14A, DLC1, CATSPERT
